Paper: PMC5295391
Gene lists read by software from the paper's tables and supplementary files (Rummagene). Names were converted to human gene symbols, whatever the organism studied; row order is not kept.

Column: oncotarget-07-57811.nxml--Gene_symbol
Caption: NY, USA StepPlusOne thermal cycler (Thermo Fisher Scientific, Waltham, MA) with settings: 95°C for **1**  Quantitative RT-PCR primers used (TaqMan gene expression assay)CD34HAVCR2CLEC12ABMI1HPRT1
Genes (5): HAVCR2 HPRT1 CLEC12A CD34 BMI1
